Paper: PMC8115728
Gene lists read by software from the paper's tables and supplementary files (Rummagene). Names were converted to human gene symbols, whatever the organism studied; row order is not kept.

Column: fgene-12-612011.nxml--SMAD
Caption: that smad1-7, 9 were significantly associated with various TICs in the TIME of CC (**Table 2**)  Correlation analysis between SMAD and TICs in TIME of CCSMAD1SMAD2SMAD3SMAD4SMAD5SMAD6SMAD7SMAD9
Genes (8): SMAD1, SMAD2, SMAD3, SMAD4, SMAD5, SMAD6, SMAD7, SMAD9
